Source: Rummagene, which extracts columns of genes from supplementary tables. Genes are given as human symbols even where the study used another organism, and not in the table's order.

Genes (10): NAV1, DUSP3, LHX9, CTNNA2, EPSTI1, TXNIP, IRF7, ABCG1, HNRNPLL, CPT1A
Column: main.nxml--Gene_symbol
Caption: showed a significant association of DNAm of the TXNIP gene in South African Batswana (**Table 4**)  Replication of the top differentially methylated positions per lipid trait in South African, African American and European descent populationsRegress.Coeff.TXNIPEPSTI1LHX9IntergenicGeneKLF7NAV1CTNNA2DUSP3IRF7CPT1AABCG1HNRPLL

Genes (11): CTNNA2, TXNIP, KLF7, DUSP3, LHX9, CPT1A, EPSTI1, HNRNPLL, IRF7, ABCG1, NAV1
Column: main.nxml--Gene

Paper: PMC10025759
